Paper: PMC4578522
Source: Rummagene, which extracts columns of genes from supplementary tables. Genes are given as human symbols even where the study used another organism, and not in the table's order.

Column: iid30003-0224-sd2.docx-1-Gene
Caption: . Characteristics of known lipid metabolites identified through metabolomic profiling.Table S2. List of top SNP-metabolite associations, for each possible metabolite.Table S3. Top 20 mRNA-metabolite associations.Table S4. Top metabolite–methylation associations.Table S5. Candidate gene pathways.Table S6. Connectivity map query.Table S7. S1P pathway genes enriched in PGE2 gene expression signature.Table S8. Chart showing if a subject had genotype data, metabolite data, expression data, or methylation data
Genes (18): GLIS3, ASIC2, LOC400499, ATP10D, ZMAT4, TRA, LRP1B, CBLN2, COX7C, CMAS, SNTG1, CDKL1, IGSF21, ATXN7L1, PACRG, WDR33, HAO2, RAPGEF5

Column: iid30003-0224-sd2.docx-2-Gene_Symbol
Genes (17): RND3, IFIT2, RABIF, SLA, SPRR3, IFIH1, CMPK2, GNA12, OAS1, PDZD8, OASL, RCAN2, CHN1, IFIT3, PRKCE, PLSCR1, ISG20

Column: iid30003-0224-sd2.docx-6-Gene_Symbol
Genes (45): MEF2C, ETV1, TBL1XR1, ASAP1, JUN, CXCR4, KRT17, PBX1, GADD45B, APPL1, ACTN1, CYLD, SMAD3, CD22, CCN1, PCNA, SERPINE1, USP6, ADRB2, AQP3, PAWR, YY1, SMAD7, INPPL1, CREM, NR4A1, ARHGEF28, MYBL1, BCL2A1, FOXG1, ITGB5, MAP3K12, PML, EPS8, DUSP1, MAP2K5, CD82, FABP4, TGIF2, TBL1X, CCN2, DUSP5, MAP3K6, SH2D2A, BIRC3
